Gene lists read by software from the paper's tables and supplementary files (Rummagene). Names were converted to human gene symbols, whatever the organism studied; row order is not kept.

Genes (829): SLIRP, ID3, FANCF, EEF1G, TM2D3, RPAIN, NSUN2, TRUB1, TOMM22, NDRG2, SMN1, TIMM13, ZNF300, CIB1, ABRAXAS1, RPL37A, UMPS, DOHH, EIF3E, THOP1, NCBP2, CXCR6, RPF2, PRRT2, ACTR6, RPL22L1, BDH2, TMEM41B, CATSPERB, ZNF302, UTP6, GZMK, PEX3, PPP1R35, UQCC5, PSMG1, ZNF793, PAICS, BRMS1L, TOMM7, ZNF519, RPL28, HIGD2B, BEX4, H4C6, CLEC10A, C17orf75, EMG1, PSMA2, LSM4, CRIP2, CAMK4, BTAF1, TMIGD2, TOP2B, CD8B2, ZNF229, CKB, GATM, SPAG16, POLR1E, MID2, HOOK1, TENT4B, EBNA1BP2, EEF1A1, NME1, BUD23, TELO2, MRPL34, SPON1, RPS4X, TCP1, FLG2, HNRNPA1, ZRANB3, YEATS4, ZNF420, VSIG2, KTI12, GRWD1, RANBP6, ZNF727, TIMM8A, FSBP, LAIR2, CEP290, NUDT12, RPF1, CTU2, NOL11, TMEM134, RPS28, PASK, PFDN4, CCDC43, PMPCB, COL5A2, OGFOD2, VSIG1, CISD1, MUC17, LTK, UQCC2, S100B, DMAC1, NPM1, ENTHD1, ATG9B, RBM4, SMO, ZWINT, SAC3D1, KRT10, SMN2, TMEM126B, NRCAM, WDR74, DUSP2, SARAF, MAST1, NELL2, FUBP1, CCDC74B, GRAPL, GNL3, TSR2, CBY1, SNRPE, SHANK1, NAP1L2, AP1AR, TMEM14A, DSC1, SET, PHB1, SMIM11, EPHA2, KRT72, ZNF572, FLT4, CYP19A1, ICA1L, LCA5L, COMMD9, ZNF492, WDR89, TRMT1, HMGN1, COQ3, SKIC8, RNFT1, WDR3, P2RY11, NDUFA11, ANP32E, RPL39, WNT7A, NDUFB7, PET100, ZDBF2, CD69, MDH1B, B3GNT4, TRAF3IP3, DDX54, L2HGDH, AK5, C1orf35, RRP1, QTRT1, SSB, AGMAT, PAIP2B, CXCL10, PAGR1, ABCB1, CALHM6, TIMM29, SMOC1, KISS1R, ALG5, TIMM17A, A1BG, CYP1A1, SHQ1, ZNF287, GIMAP2, RHOT2, ARMCX2, GTF2H5, GCHFR, CFH, C12orf57, RPS15A, TRIAP1, NDUFA1, GSTM3, HOXB2, HLA-DOA, CHTF18, PNMA3, LSM6, FGFR2, CEBPZ, UBE2G2, PHAX, GLOD4, RPL34, MRTO4, TMEM204, HYDIN, NADK2, RASGRP2, MRPS25, CDKN1C, CCT6A, IQCH, ZFYVE9, SNAPC1, REXO4, PFN2, PEBP1, TSNAX, ERBB3, ITGB1BP1, CCT8, NME2, MRPS17, RTCB, NME7, ETS1, WNK3, SELENOH, RPS23, FAM169A, SMKR1, SS18L2, RRP8, DCTPP1, SNRPF, ADH5, EID2B, MAD2L1, CETN3, HLA-DOB, LTV1, SCN2A, PLEKHH2, TIMM8B, ACAT2, AIRIM, FH, OSGEPL1, TBCA, CTSL, RPL15, DSCAM, PRMT9, BIN1, CACYBP, SUCLG2, EDAR, ZNF501, RPL10A, FAAH2, ANAPC11, NUCB2, SPIN3, CBX3, POLR1F, FBLN5, EXOSC5, DDX18, ETV1, DDX28, DPP4, TARBP1, PM20D2, SCML1, IRF8, HNRNPA0, MRPL30, WDR18, RGS1, ZFP62, HSPD1, ZACN, FZD3, ZNF256, SLC60A1, PDCD4, GPC3, NDUFAF4, TMA16, NOSIP, MRFAP1L2, ETV4, HMCES, AP1S1, ESF1, TSFM, LOC102724159, ZNF789, DHX15, NOP53, ARMCX1, LDHB, ECI1, DNAJC9, HLA-DQA2, MRPL21, FGFRL1, SERBP1, CWF19L1, VAMP8, TAF1L, RABGGTB, FLG, C8orf82, FKBP14, ARPC5L, COA6, TMEM160, C10orf143, ZNF556, TMEM101, ELOVL4, NT5E, NAALADL1, ZNF662, BIVM-ERCC5, NMU, ZNF627, GOPC, SHH, RABEP1, FBXO4, HRAS, HSPA9, TMA7, OXLD1, RAMAC, MACROH2A2, GEMIN2, AGBL3, RBM34, RPL23A, CISD3, DOK2, LDAH, MRPS23, ZNF609, PHEX, ZNF234, FAM227B, ANKRD53, RETREG1, FAM241B, FBXO2, FGFR3, CD300H, SINHCAF, RPS27A, NAP1L3, LYRM2, GPRASP1, RPL9, IKZF2, EPHA3, LRRN3, CCR7, TATDN1, HINT3, MIMS1, MYC, CSKMT, FSIP2, CRTAM, ZNHIT6, LRRC43, UGT2B11, RPS14, PLD4, CCDC102B, KLRC1, PSD, OTUD3, ZNF22, NARS2, HNRNPA1L2, RPL13A, LYSET, OR2A1, PLAG1, NDUFB5, ABRACL, ZNF878, COX4I1, ZNG1B, EEF2, NOP16, TMEM237, ZFP1, NUCLEOLIN, RPL35, UQCC4, KNOP1, ZNF284, PMVK, TMEM263, OCRL, ADAMTSL3, PIP4K2B, HLA-DRB1, PFDN6, RPL26, C10orf95, ATRNL1, PLIN1, SVOPL, KHK, EIF4A2, AMN, NPM3, IL23R, NUDT2, MTERF1, OCIAD2, TMEM218, POLG2, B3GALT2, HNRNPDL, BRIX1, RPS29, ACER1, COMMD3, USP16, FEZ1, GIMAP1-GIMAP5, PLEKHA4, HMGCS1, GIMAP7, IFT38, ADAM32, TMEM186, CD164, EEF1E1, TSSC4, PPP1R2, UFL1, PRSS22, NDUFA13, PRXL2A, STK32C, SRSF1, RPS16, TFAM, TSGA10, DDX24, TRMT10C, UTP18, NCR3, SCCPDH, CCDC152, FAT2, TMEM223, SLC39A10, GTPBP6, RPL11, PLAAT3, ZNF329, MTUS1, BLOC1S5, KCNMB4, FBXO21, MYL6B, ZNF277, AIP, PPFIA3, NIP7, RGPD4, TMEM220, TMEM25, N4BP3, CHMP7, CFD, ZNF514, GIMAP5, ZNF12, ZNF570, NDUFAB1, MPHOSPH10, LSM5, SUMF2, TNFAIP8, SRP9, PYURF, IER5L, GON7, TKTL1, SAR1A, MTARC2, ATP5F1A, SLC4A10, MYEF2, AKR1C3, ZFHX4, MICU2, CFAP36, AIMP1, PABPN1, PRTG, HSF2, ADAT2, POLR1C, ZNF667, ACP5, MTERF2, AK6, ZNF571, ERCC6L, AKT3, PIK3IP1, PDE6B, SHLD2, TOMM70, IMP3, FGF9, GOLGA8Q, RRP9, PI4K2B, ZNF835, SEMA3A, ZNF709, COX14, MICU3, SYNJ2BP-COX16, NAXD, EPHX2, RYR1, SRSF5, PFDN2, ATAD3A, BOC, THOC6, MUC4, H3C4, PEG3, RPS6, TEF, BCCIP, CBR3, SCT, TOP1MT, MRFAP1L1, ELAPOR2, EPHA1, FAN1, ZNF44, MRPL32, RPS3, ENDOG, NR2C2AP, NSG1, GGT7, KLRB1, SYNJ2BP, FAT3, MLF1, HINT1, SUB1, IGFBP3, BSN, GLI2, C2CD4D, IGSF22, MICOS10, SRSF7, PPIH, FGFR4, TCEA3, ZNF578, DCAF4, PRSS35, TRMT112, SKIC3, ADAMTS17, HRNR, COMTD1, CIAPIN1, ZBTB6, XRCC6, SEC14L2, NUDT16L1, METTL1, CFAP68, GRIN2A, RPL14, KMO, NAA20, ZNF607, MRPL50, ZNF26, RHPN1, WNT5A, EEF1B2, FBL, HIBADH, ALKBH2, TNK1, COX16, DMKN, UTP11, IMMP2L, RPS3A, SSBP1, ZNF134, NPR2, HNRNPR, RCAN3, EID1, TMEM128, XKRX, TNNI3, KRT2, TRABD2A, FBLN2, WNT10B, RPS18, RAI14, ZNF480, EBP, RRP36, PLLP, C1QBP, NUCKS1, RSL24D1, ZNF354C, FIZ1, RAB9A, LUC7L3, CYP4B1, SNRPD2, SDR42E1, HKDC1, ATM, AGFG2, SLC16A10, METTL18, TRUB2, CD48, TPGS1, ZNF559, RPS20, HMGN3, ZNF19, ZNF883, STMN1, FASTKD2, CYP2A6, C2orf15, MRPL52, PSMC6, BEX5, ENTR1, NME3, MRPS10, COX6C, CFAP91, MMP11, ZNF304, THNSL1, SPSB2, RBIS, UBA5, CPNE7, TSPAN4, XRCC2, RPL24, LILRA4, PAAF1, TEDC1, CAPN12, NOPCHAP1, ANKUB1, LOC102724023, SCART1, ERBB4, RBM3, ATG101, SNRNP70, FGF14, NXT1, CCDC28B, SNRPG, EIF2S3, ECHS1, ZNF502, MRPL23, RANBP2, OSTC, EGFR, TGDS, CD8B, HSPE1, OARD1, SERF1B, PARL, CFAP97D2, MMP28, ADTRP, ZNF285, SERPINF1, SDHC, LPAR3, CPLANE2, LEPROTL1, SLC41A2, AARSD1, RPL31, NOG, PSPH, GPRC5C, LGALS2, CACNA2D3, MCM7, CYP3A5, CD160, NR1D2, ASAH2B, LAMA2, RRAS2, ADAMTS1, MAGOHB, NAT9, TFAP4, GABPA, ZNF121, CBY3, NLE1, PUS1, CDK4, PTPN20, TNFSF9, STK33, TMEFF1, DCAF13, IQCK, LRP2, ANKRD46, CSMD3, P2RX6, EID2, SLC9C2, PPAN-P2RY11, DNPH1, C5orf34, TDRD12, ZNF593, MRPL41, UPK3A, IRGM, OTUD7B, DPH5, DDX47, BCAS4, OXNAD1, RRN3, USP44, TMEM67, NME1-NME2, DNASE1L3, CHRNA5, CCR6, MRPS33, ADAMTS4, NDFIP2, SLC27A5, RPS21, DEPDC7, ZNF101, RPL22, TAF6L, REX1BD, MOAP1, HAGHL, SLC25A15, PLEKHG4, CLEC4F, ANAPC16, SSTR3, ALKBH7, PDHB, TRMT5, GOLGA6L10, EFCAB13, SYCE1L, TRAPPC6A, RPL13, TCEAL4, UQCRQ, ZCCHC18, GZMM, SMDT1, KIF5C, TSSK6, COL13A1, TXK, MORN3, EXOSC7, HNF1A, BIRC7, SLC35F3, SPINK2, MRPS26, RING1, GNPDA2, TSPAN3, ITGA6, TMED3, H4C4, UQCRB, LOC102724594, PHF5A, NIFK, CFAP298, EIF5A2, GTPBP10
Column: Table2.XLSX-blue-GeneID
Caption: Click here for additional data file

Genes (832): NRCAM, XRCC2, GOPC, CEP290, ARPC5L, PIP4K2B, PSPH, WNT10B, GRWD1, TSGA10, ATAD3A, HNRNPA1L2, FGF14, SPSB2, WDR18, FAM241B, RANBP2, RPF2, NAP1L2, RPS15A, PLAG1, ACTR6, FZD3, TAF1L, NR1D2, COX16, BOC, TRUB1, AKR1C3, FBLN2, CRTAM, NMU, NT5E, DDX47, TOP2B, RPS6, AP1S1, CRIP2, DCAF13, LSM6, ZNF134, UMPS, HYDIN, FLT4, NDFIP2, PAGR1, AP1AR, SLC9C2, RAMAC, ATRNL1, ERBB3, GIMAP2, NME7, TRAPPC6A, TNFSF9, PASK, MRPS17, FIZ1, FUBP1, C5orf34, CFAP298, RPS14, HMGN1, MAGOHB, SCML1, ACP5, TMEM223, ATG9B, MIMS1, USP44, ATM, POLR1C, DMKN, HINT1, PRTG, TKTL1, PHB1, ZNF44, TMED3, NOSIP, NDUFA1, CHRNA5, DCTPP1, ZNF354C, HSPE1, EEF2, COX6C, EEF1G, MICU3, C12orf57, LEPROTL1, SCCPDH, HMGN3, HMCES, SSBP1, NUDT16L1, NOL11, ZACN, ZNF609, RING1, CACYBP, L2HGDH, DSCAM, CHTF18, MLF1, SS18L2, REX1BD, SPIN3, RHOT2, BCAS4, RRP9, MUC4, CLEC10A, RPL26, PRRT2, SAC3D1, RPL10A, DOK2, TSNAX, HNF1A, HSPA9, RPL15, NME1, HKDC1, TEF, BTAF1, ARMCX1, NDUFB5, PEBP1, RGPD4, COMMD9, N4BP3, MRPL41, SNRPE, LSM4, WNK3, CXCL10, EEF1B2, RPL13A, NAALADL1, CISD3, TMEM237, ZNF284, ASAH2B, PPIH, ZDBF2, EID2B, GTPBP10, METTL1, SVOPL, ZNF789, FGFR3, C10orf95, RPS3A, ETV4, ENTHD1, FH, TCEAL4, OCRL, HLA-DQA2, HAGHL, CD164, MICU2, ZNF793, WNT5A, LUC7L3, NUDT12, RPL35, CYP1A1, TSPAN3, MUC17, MRPS25, CAMK4, ANAPC11, IGFBP3, TRABD2A, ZNF571, TIMM13, OTUD3, GIMAP7, RPS3, ZWINT, LILRA4, RPS28, ZNF514, RCAN3, LOC102724023, ACER1, B3GALT2, ZNF727, CACNA2D3, OXNAD1, SNRPG, SLC27A5, LRP2, GLOD4, SHLD2, ARMCX2, MRPL34, DDX54, TIMM29, PAICS, DSC1, SET, RRP8, MRPS33, SUMF2, MRPL23, OR2A1, ELAPOR2, MORN3, PPP1R2, CFAP91, CHMP7, UQCC5, NDUFB7, BIRC7, SHANK1, SMN2, AMN, EBP, RBM34, RANBP6, ICA1L, UGT2B11, SRSF5, GTF2H5, RASGRP2, CTSL, GSTM3, CBX3, DDX18, CATSPERB, HNRNPA0, RPL14, TSPAN4, LPAR3, RPS4X, RPL13, HMGCS1, ALKBH2, PABPN1, FLG2, SYCE1L, DOHH, CD8B, NAXD, ADAT2, ANP32E, POLR1F, ZNF26, NARS2, COL13A1, FSBP, NOG, PTPN20, TNK1, KRT2, NUCKS1, SSTR3, ETS1, UTP6, ITGB1BP1, ZNF556, MTERF2, MCM7, REXO4, ZFHX4, PAAF1, DNASE1L3, SYNJ2BP, CSMD3, SKIC8, RPF1, ZBTB6, ZNF329, ERCC6L, USP16, A1BG, ZFP62, MRPL32, IL23R, EXOSC5, SERF1B, FAAH2, RHPN1, TIMM8B, TMA16, PMVK, MRFAP1L1, PMPCB, TELO2, C2orf15, CFAP97D2, NBL1, NSUN2, SPAG16, COQ3, FAT2, RBM3, AGBL3, CCR6, POLR1E, FEZ1, NPM1, FSIP2, MRTO4, ZNG1B, TMEM25, MYL6B, MPHOSPH10, ZNF420, RPS18, RPS23, NME3, NSG1, GNL3, ZNF572, SNRPF, PSMA2, EPHA1, BUD23, ZCCHC18, SDR42E1, UTP11, MICOS10, SMO, P2RY11, AGMAT, KISS1R, LGALS2, BCCIP, ESF1, MTUS1, EBNA1BP2, KRT10, DPH5, PDHB, ZNF285, TATDN1, HIBADH, IQCH, NADK2, TCEA3, GCHFR, SERBP1, ABCB1, TDRD12, TMEM218, KLRC1, SLC25A15, ID3, ABRAXAS1, VSIG1, SHQ1, FAT3, TOMM7, CSKMT, DPP4, VAMP8, ZNF12, ANKRD46, WNT7A, DCAF4, CCDC102B, ZNF22, TXK, STK32C, EIF5A2, DDX24, MYC, BLOC1S5, TMEM41B, CBY1, CFAP36, UPK3A, CFH, PLD4, RPS29, SDHC, ECI1, HNRNPR, NDUFAB1, HNRNPA1, FAN1, GIMAP5, PLLP, CCDC74B, ENDOG, SCART1, PRSS22, NOPCHAP1, MMP11, TRMT5, BRMS1L, PET100, MMP28, CYP3A5, ZNF578, TRIAP1, CWF19L1, NME1-NME2, NUCB2, FGFRL1, ZNF121, TMEFF1, CDKN1C, GRAPL, AARSD1, STK33, SAR1A, EID1, TM2D3, SCT, IRGM, FGFR4, AK5, ZNF501, TNNI3, ZNF883, FKBP14, SNRPD2, ZNF256, TMEM220, CBR3, CYP19A1, PRXL2A, CD48, TSFM, SCN2A, GON7, HLA-DOA, NIP7, LAMA2, NPR2, PI4K2B, ZNF277, SMDT1, KHK, QTRT1, NME2, ZNF667, TSR2, IER5L, UQCC2, SUCLG2, TOP1MT, LAIR2, TFAP4, TRMT10C, MTARC2, FANCF, EPHX2, CCDC43, PIK3IP1, GOLGA6L10, PHF5A, PSMC6, OTUD7B, ZFYVE9, SKIC3, TMEM126B, RPL31, NDUFAF4, ZNF287, GTPBP6, RGS1, TSSK6, OXLD1, ADTRP, PUS1, TIMM8A, MDH1B, RPL39, B3GNT4, SYNJ2BP-COX16, OSTC, MRPS26, ANKUB1, CFD, IQCK, ZNF502, RPL22, CCT8, EIF3E, HIGD2B, SSB, ADAMTSL3, KTI12, PLIN1, HRAS, EGFR, PLAAT3, RPL11, MRPS10, LSM5, PPP1R35, NIFK, ETV1, ZNF593, FGF9, PEX3, TRAF3IP3, ATG101, KIF5C, ZNF559, ALG5, RPS16, ANKRD53, ZNF300, H3C4, ZNF662, THOC6, CXCR6, DEPDC7, MACROH2A2, TMEM14A, HOOK1, ADAMTS17, GIMAP1-GIMAP5, GPRASP1, KMO, RYR1, COX4I1, PLEKHG4, FAM227B, VSIG2, TRUB2, THOP1, SNAPC1, SLC39A10, XKRX, PFDN6, SERPINF1, DHX15, PHEX, MRPL30, SMIM11, UQCRQ, SUB1, TMEM263, BIVM-ERCC5, CISD1, PSMG1, BRIX1, STMN1, EEF1A1, TRMT1, NAT9, ACAT2, LDAH, BDH2, CD8B2, PRMT9, GPRC5C, KLRB1, GOLGA8Q, EDAR, RABEP1, TARBP1, EIF4A2, MYEF2, ZNF234, CYP2A6, ADAM32, RSL24D1, PFDN4, PFN2, COMMD3, UQCRB, CALHM6, OSGEPL1, GLI2, NDUFA13, ZNF101, ITGA6, AGFG2, WDR74, DNPH1, MRPL21, GNPDA2, PEG3, H4C6, OCIAD2, TMEM128, RTCB, SHH, CCDC28B, TSSC4, CIB1, WDR89, SLC4A10, SRSF1, HLA-DRB1, SLC60A1, TMEM134, PLEKHA4, TMEM204, DMAC1, UBE2G2, ZNF304, PHAX, RRAS2, YEATS4, EMG1, RPS21, NAP1L3, IRF8, CFAP68, TRMT112, GABPA, SRP9, NXT1, NCBP2, RABGGTB, LCA5L, PPAN-P2RY11, ZNF627, HINT3, GATM, BEX4, RPL9, SLC41A2, TGDS, RETREG1, RRN3, XRCC6, NDUFA11, RPL28, MRPS23, CD69, ZNF709, TFAM, TEDC1, CTU2, SLC35F3, ANAPC16, CKB, ZNF492, THNSL1, DUSP2, CCR7, PAIP2B, HSPD1, ENTR1, ALKBH7, MRPL52, CDK4, RPL23A, FBL, IKZF2, MAST1, KLRC4-KLRK1, LTK, METTL18, CAPN12, UBA5, ZRANB3, CD160, EPHA2, S100B, HSF2, NPM3, TIMM17A, ZNF302, SPINK2, GZMK, RBIS, FGFR2, EXOSC7, FBXO21, GRIN2A, CPLANE2, BEX5, ZNHIT6, FBXO2, CLEC4F, NOP16, TPGS1, NDRG2, PNMA3, PM20D2, IMP3, COL5A2, CIAPIN1, RAB9A, DNAJC9, PYURF, RAI14, ADAMTS4, TCP1, TBCA, UQCC4, AIRIM, TOMM70, RPL22L1, OGFOD2, HOXB2, TMEM101, ABRACL, RNFT1, CCDC152, ECHS1, RPL34, P2RX6, BIN1, LOC102724594, AK6, EPHA3, CYP4B1, GEMIN2, C1orf35, PFDN2, OARD1, ZFP1, TNFAIP8, EID2, AIP, LRRN3, AKT3, SMN1, WDR3, CD300H, EEF1E1, CBY3, PRSS35, PPFIA3, MOAP1, KNOP1, HLA-DOB, ZNF878, TMEM160, AIMP1, SELENOH, EFCAB13, CCT6A, C2CD4D, ELOVL4, NAA20, ADAMTS1, NUCLEOLIN, FASTKD2, MID2, COA6, ZNF570, KCNMB4, TMIGD2, UFL1, CETN3, RBM4, ADH5, SARAF, C10orf143, SINHCAF, ERBB4, DDX28, SNRNP70, LTV1, NOP53, SEC14L2, TMEM186, IFT38, C1QBP, UTP18, FLG, RRP36, IMMP2L, PDCD4, RPS27A, TAF6L, TMEM67, MTERF1, GGT7, ZNF19, HRNR, FBLN5, SPON1, LYSET, MRPL50, NCR3, LDHB, TENT4B, C17orf75, HNRNPDL, RPL37A, POLG2, RPS20, TMA7, GZMM, ZNF607, ZNF229, IGSF22, TOMM22, SRSF7, ZNF835, SMOC1, GPC3, H4C4, NR2C2AP, CEBPZ, FAM169A, ZNF480, FBXO4, COMTD1, CPNE7, LRRC43, SEMA3A, BSN, PDE6B, ZNF519, NELL2, SLC16A10, MAD2L1, SMKR1, LYRM2, RPL24, KRT72, COX14, EIF2S3, RRP1, PLEKHH2, C8orf82, PARL, SLIRP, RPSA2, NLE1, ATP5F1A, PSD, NUDT2, MT-ND5, MT-CYB, RPAIN
Column: Table2.XLSX-blue-SYMBOL
Caption: Click here for additional data file

Genes (299): AQP1, RNF123, HBG2, CCDC68, ARHGEF12, MARCHF3, BCAM, MTMR3, DNAJA4, ODAD4, SRXN1, NEDD4L, KLHDC8A, ACHE, USP54, PIK3R2, ITSN1, MIMS2, SHLD1, TOLLIP, GFOD2, HDGF, CDKL1, CA1, RNF152, UBXN10, UBE2H, FAT1, NPRL3, ANKRD9, TESC, PLEK2, TMEM63B, SLC6A9, HROB, RC3H2, TRIM10, PAQR9, DNAJB2, CDH1, TFR2, ADIPOR1, BPGM, TANGO2, HGD, GATA1, SLC66A2, SNCA, EMID1, TSPAN7, CDH6, GUK1, RNF14, IL40, RFTN2, NUDT4, UBA52, YOD1, ZMYND12, FAM20B, DMTN, EDIL3, PRR11, NRIP3, ACKR2, CYBRD1, C1orf105, PDZK1IP1, SMIM1, HBM, SLC14A1, ROGDI, SORCS3, GFUS, TMEM200B, COL6A5, NSUN3, YBX1, XPR1, CNIH3, E2F2, DYRK3, FKBP1B, RABGAP1L, TCP11L2, SDSL, SLC1A5, IBA57, KLF1, EPB42, ACSL6, CDC34, MBNL3, SACK1F, TRIM58, WASF2, ADD2, MRC2, SMIM5, HBQ1, KCNH2, HAGH, USP12, RAB2B, GRHL1, XG, ELOF1, PLVAP, ZSCAN4, SLC4A1, CA8, TFDP1, LRRC37A, FKBP8, BSG, GADD45A, BAG6, TMC5, WWC1, SORBS1, ANK1, RAB3C, TSPO2, BNIP3L, MFSD2B, RAB11B, ITLN1, DPM2, C9orf40, GYPE, ARHGAP8, PITHD1, LEPR, HEMGN, TBCEL, SELENBP1, GMPR, F3, MARCHF2, MYLK4, FAM81B, FAXDC2, PBX1, CARM1, PPDPF, FECH, MAOA, C1orf116, ISCA1, BAG1, CISD2, MICAL2, PCTP, MXI1, SLC25A37, RBAK-RBAKDN, OSBP2, ANKLE1, HBG1, UBXN6, CAPN5, ANKH, EPN2, PTMS, IFIT1B, GLUL, GAD1, GYPC, AHSP, GSPT1, ZDHHC2, TMOD1, TNS1, LPIN2, OAZ1, RIOK3, MALL, C4B, SMIM24, GYPB, RNF175, UBE2O, FBXO9, CPEB1, TSPAN5, PKD1L3, KCNK1, H2BC26, PPM1A, ST6GALNAC4, PAGE2B, TMEM45A, LMOD1, SLC6A8, NFIX, PTPRF, CTSE, KRT1, ZNF23, MEIS1, ASXL2, SPECC1, GLRX5, TNFSF18, TMCC2, GCLC, CTNNAL1, SLC38A5, AK1, CLDN16, KLC3, GUCD1, ALAS2, C4A, SHISA4, CRB1, DCAF12, MICAL3, HPS1, RNF187, CCDC124, YBX3, TTPAL, GALNT5, SGIP1, TTC39A, IGF2BP2, PRR5-ARHGAP8, C9orf153, SPTB, SLFN14, RAB3IL1, UBB, ZNF618, KITLG, FOXO4, UBE2S, APOBEC2, FARP2, BLVRB, STRADB, GCAT, MPP1, KEL, CNPPD1, LYL1, SCARF1, RILP, KANK2, SLC7A5, RPIA, SIAH2, CRYM, GPX1, TM4SF1, VCF1, RUNX1T1, CMBL, NT5M, NINJ2, H1-0, ALDH5A1, RHCE, FOXM1, ARL4A, TAL1, DPCD, OPTN, VTI1B, TEX11, RBM38, MKRN1, FRMD4A, RASGRP3, POLL, SLC25A39, MRAP2, TRAK2, LGALS3, OR2W3, RNF10, NCEH1, TGM2, CLIC2, GPR146, MYL4, ELOB, SERPINE2, RUNDC3A, C9orf78, MOCOS, RLIG1, EVPL, HEPACAM2, SFRP2, PRDX6, ARHGEF37, RAMP3, RHD
Column: Table2.XLSX-brown-GeneID; Table2.XLSX-brown-SYMBOL
Caption: Click here for additional data file

Genes (136): ACTN3, HOPX, SLC41A3, VSTM2B, CARNS1, MLC1, FBXL6, KIF21A, NCAM1, TOMM34, GNLY, ERBB2, GLB1L2, KLRF1, LIM2, PLEKHF1, B3GAT1, KCNQ5, NINL, DRAXIN, CARMIL3, ADGRG1, ZNF683, PDGFD, CTSW, TM4SF19, PANK1, SLC4A4, CDIN1, ADAMTSL5, SLC34A1, ZNF600, AMOT, ZBTB2, SLC1A7, RAB11FIP5, CD8A, GNAL, NMUR1, SGSM1, TGFBR3, TMEM109, DUSP5, TAFA1, AGAP1, KLRK1, ZBTB38, SH2D1B, H1-2, MYBL1, KLRC3, CEP78, PHLDB2, SATB2, ARVCF, SLAMF7, PTCH1, SYT11, KLRD1, LINGO2, CLCF1, PPP2R2B, ADGRG5, ZNF365, IL10RA, KIF19, PFDN1, CCL4, PRF1, FCRL6, KLRG1, CIMAP2, MATK, LLGL2, PCBP4, TBX21, CRIM1, DTHD1, ZSWIM5, FGFBP2, MYO3B, C4orf50, SPON2, CLDND2, GPR171, ST6GALNAC6, MYO6, TOGARAM2, JAKMIP2, S1PR5, GPR68, RFTN1, GZMB, GOLGA8N, TRPC3, GFI1, APOE, NUAK1, BOLA2B, GZMH, TSPOAP1, DGKK, F2R, PRSS23, VCAM1, PTGDS, GZMA, ASCL2, NAA40, PDZD4, C1orf21, CAPN2, BNC2, NTAQ1, ZNF260, CCL5, ARHGEF28, JAKMIP1, COL6A2, GOLGA8O, CX3CR1, SH3RF2, AKAP5, SGCD, IFNG, PTPRM, COLGALT2, KIR3DL1, ADAM22, SCD5, DHCR24, BFSP1, IL2RB, PDGFRB, BOK, SMAD7
Column: Table2.XLSX-green-GeneID; Table2.XLSX-green-SYMBOL
Caption: Click here for additional data file

Genes (1182): ESPNL, HPGDS, NECAB1, NUDT19, IGSF10, ARHGAP44, PCDH7, SLC45A2, PEX14, CNTNAP2, GLIS2, NPDC1, NRG2, IGFBP2, SPTBN4, PDK4, DZIP1, TFF3, SPINK8, IL12RB1, TNNI3K, PLEKHN1, ARL17B, GTF3C5, LUM, SUN3, ZBTB16, STKLD1, STK31, RAB15, ERVH48-1, SPOCK1, CHRNA6, PKP3, DDR2, CLHC1, MUC19, LRTOMT, DYNLRB2, CYP27B1, HYDIN, SIDT2, MST1R, C14orf132, NR4A1, D2HGDH, DNAJC12, HLA-DQB2, PRODH, MEDAG, DLG2, ZNF462, WNT6, MYCBPAP, PDZD2, LRRIQ4, ABCA9, NDFIP1, DCST2, RALA, RSPH10B2, UBE2E2, ADGRG6, SIGLEC14, SLCO5A1, HAVCR1, PCDHGC5, HEY2, ADGRA3, GLI1, ASIC1, FAM81A, SH3BGR, WFDC1, FMO2, SYT1, ZNF628, ZNF415, HMCN1, HSPA4L, SLC35G5, IFT56, PLD6, CPM, ELL3, DNAH10, CLDN22, CLEC3B, BAHCC1, PAFAH2, ZDHHC9, SRC, WDR90, TRPS1, MAMDC2, MT-ATP6, NUMBL, BCR, MAMSTR, PDE7A, SCRT2, CTAGE15, CES1, IKZF4, PPFIBP1, DISP3, CCDC74A, KIAA0408, REEP1, TGFB1I1, DCHS2, ATP6V1C2, PIERCE1, ARMC9, B4GALT4, ZNF575, HTR1B, SEMA6A, EPS8, PCDHGB7, TMEM191B, CCL4L2, NRP1, IGHMBP2, SLC5A11, GNA14, NYAP2, RHOBTB2, ADCY9, DPP6, DNAH2, FAM47E, OR4F29, ABL1, CABP4, NDRG4, ZBTB7C, ZDHHC11, ROBO1, CYP2B6, TRIM74, AKR1C1, ELF3, CHL1, B4GALNT3, MTCP1, NPIPB12, NIPAL4, MCOLN3, C11orf24, S100P, RHEX, DPYSL3, RASA4B, ZSWIM9, OR52P1, RUMY2, LAMA4, ZNF850, LYPD5, SSPN, COL4A2, BBS5, PIAS4, PRR12, XPNPEP2, FBXO32, COMMD3-BMI1, TCEAL3, SLC27A1, FHIT, E2F7, MACC1, PLA2R1, OR6A2, CTRC, HMGB3, ANKRD20A1, CD163L1, CFAP97D1, ECM2, TNNT1, PALM, PTPRH, PWP2, TGIF2-RAB5IF, TMSB15B, ARHGEF4, CENPP, NTN4, MEIOC, FBXW10B, TRPM4, GATD3, SDK1, LAMB1, B3GNT3, PLXNB3, APOBEC3B, CNN1, OAZ3, WNT2B, EFHB, LYNX1, EDA, PNMA2, CSPG4, SPTSSB, PTPRU, AR, DEFA1, PLEKHG2, POTEI, TSKS, PDZD7, ARHGAP32, GRIP1, TNFRSF9, FAM227A, ST8SIA1, CCDC144A, EEIG1, ZFP90, GAS2L1, NUPR1, DRD3, CA6, LAMA3, AMIGO1, ADAMTS14, CAND2, DDX43, WDR72, EFNB1, COL5A3, AK8, KALRN, ADORA1, KCNQ3, ZMAT4, NUGGC, ADGRL3, AGAP9, ZPBP2, LOX, SCUBE1, SNCAIP, NBPF12, SPRY1, TRIM2, SCIN, ELN, METRN, ZNF816-ZNF321P, DNTT, SYN2, GCOM1, NETO1, GFPT2, TREML4, PLPP2, ZNF500, MGP, TTC23, EPHB6, LAMC3, SEZ6L, MPO, CNOT3, C6orf52, ALDH1A1, NKD1, SMAD1, MPDZ, LAMC1, CCR4, CYP7A1, NUDT10, PROM2, GALK1, FAM149A, CLEC4C, PRICKLE1, NOTCH3, RORB, DMRTC2, NICN1, EPS8L1, HPSE2, LMLN, EFCAB8, RUMY3, GPAT2, NLGN1, NTN5, SNX32, SCN4A, UNC13B, SAMD12, TREM2, DEFA3, POC1B-GALNT4, SUSD5, CHRNA9, CASKIN2, NUTM2E, ZNF713, KRT73, GABRD, IQSEC2, MARK1, C1D, SDS, RNF182, PCDH12, MKRN3, CNR1, SIGLEC12, FNDC10, ARL17A, PCSK4, PAK6, CGAS, MEIG1, CD5, BNIPL, OR9A2, SH3RF1, MET, ABCC11, KCNJ12, HYAL1, ARMCX4, H3C6, CXorf65, SCAMP5, DYNLT5, KDELR3, LYPD6B, PCBP3, GNG12, FHIP1A, ST18, KANK1, CSF1, PPARGC1A, NEURL1, B4GALNT4, CIMAP3, PLCH2, PLCD3, PTPRD, UNC80, FARP1, GDF10, FN3K, OR6N1, ANKRD7, TNS2, LIFR, AGBL2, SLC38A12, USP11, SARDH, PARD6G, NUBPL, ZC3H11D, CAPN8, LGSN, SHROOM2, FOXD4L6, LURAP1, COLQ, KIF18B, HSD17B1, TSLIG3A, CCL3L3, CLDN11, STON1-GTF2A1L, MUC16, CCDC40, NANOS3, ADARB2, FLT3, VWDE, KIRREL3, SNED1, ADGRD1, LPL, PCDHGB4, LRP6, RNLS, TRIL, SULT1A1, F7, MED29, MCC, CPXM2, BEGAIN, EPPK1, NDUFC2-KCTD14, DDI2, NPHP1, PIK3R3, CAMSAP1, STPG1, ST6GALNAC1, WNK2, CHST10, ENPEP, CRYGN, CDRT4, FAM20A, DSEL, CRABP2, ZNF641, C3orf80, CLEC2A, MAEL, DTNA, RASEF, HS3ST3A1, PPP4R4, SLC45A1, SRSF12, MORN4, NNMT, BMPER, CRTAC1, KIF16B, ZFPM1, MT-ND3, APOA1, CSMD1, TF, NECTIN2, PSD2, GDPGP1, MAPK10, RIMBP3C, SHTN1, DGKI, SERPINI2, AMT, MIF4GD, NPIPA8, KCNJ10, IGSF11, CTNND2, TSHZ2, RNF43, CORO7-PAM16, PTGES3L-AARSD1, SRGAP1, CUBN, SLC23A1, NAPRT, PPP1R17, MAF, SERINC4, RETN, ARHGEF5, GDF1, ANKRD62, DNAAF8, THNSL2, RD3L, SERPINB2, SCN8A, MROH7, TSSK3, PACSIN3, CDKL4, RGS12, GUCY2D, ID4, CPNE4, GLI3, OR2T11, MYO1E, ETV5, SSC4D, HSF4, PRSS21, UNC5C, KAZALD1, LRFN4, WTIP, IFNE, NTN1, RNF207, PIGC, DRD4, SLC26A1, SLC25A29, TIGD7, PPT2, GPHN, KCNB1, ADM2, GASK1A, TLE6, TP53TG3D, COL27A1, CFAP263, TMC1, PIK3C2B, FAAP24, NREP, CA12, TMDD1, ZNF814, PDE7B, SEMA3D, CLIC5, EREG, ANXA1, SH3D19, SPTLC3, PLCB4, COL17A1, XPO5, FAT4, SLC2A10, CACNB2, CRISP2, PCDHGA10, PLK1, BCL2L2-PABPN1, EVC, HTR4, ARHGAP33, SRRM5, RASSF8, PRKN, PRLR, ITPKA, TSGA10IP, LIG1, CLUH, FOXC1, CDCP1, ATP1A3, PRDM11, DZIP1L, TTN, PGAM2, ESPN, NBEA, ABHD14A-ACY1, INPP4B, GOLGA8M, CPXM1, BAIAP3, TAGLN, ADAM12, DYTN, NMNAT2, JPH4, PTPRB, EFEMP1, FCGBP, IQSEC3, AOX1, OR2C3, NFATC4, ANKRD30BL, XKR3, SLITRK5, NTRK1, DDX11, SNORC, ECT2L, SFN, RORC, RTEL1, TAS2R43, UCHL1, SHD, APBB2, ACVRL1, SGSH, GAL3ST1, KCNJ1, GOLGA6A, DMD, EML6, BTNL9, GPR20, INMT, MATR3, ZKSCAN3, ZDHHC11B, CEP112, BCL2L15, NANOS1, METTL24, MMEL1, NRN1, MYCN, SIRAL2, PTPN23, F2RL2, MAGED4, SRD5A3, UBE2D4, HFM1, IGF2, ABO, GRAMD1C, PLEKHB1, ZNF433, TTLL11, UTS2, ZNF521, NLRP2, CHKA, CASP5, TMIGD3, ABCF2, KIT, FLYWCH1, TEAD2, AP3B2, CADM2, SERINC2, CDHR2, KIF9, PAPPA, GHR, CD300LD, TAC3, CDON, TTC36, ABCC6, OR2I1, APOLD1, SFXN3, ZNF114, COL4A4, NFASC, KYNU, CBX1, LAMB3, OR2T10, EME2, SMYD5, ZNF233, LRMDA, MDGA1, DIXDC1, WWC2, PAK3, FFAR3, HSPG2, MESP1, PRG2, PAGE5, HTR2B, TRIP11, CACNA1D, COBL, FRMD6, ACCS, TRPV6, KRT7, SLC44A4, NOS3, MAP6, FBXO10, SLC47A1, GSDMA, TRHDE, KRT8, BORCS8-MEF2B, MXRA7, TTYH2, TNFSF12-TNFSF13, P3H2, SH3PXD2B, THRB, STOX2, LDLRAD3, ZNF732, MYO16, PCDHGB6, CTNND1, TARM1, CERCAM, LEF1, PID1, GFAP, SLC6A16, ROR2, UPK3BL1, OTUD7A, PAPLN, SPC24, LRRC34, OCLN, PLXNA3, ZNF425, MARCO, GOLGA6L22, ADAM29, STXBP1, KLKB1, INSYN2B, MCTS2, NR5A2, PCDH8, MMRN2, ADAM23, CYP24A1, LRP5, TMEM132A, UNC5A, ERC2, TDRD15, CDH5, RECQL4, SHE, GSTM4, PTPRN, CLEC9A, PPM1E, CLXN, FAM110C, SPAG17, IL26, PEG10, CFAP69, CPA5, GLT8D2, FGFR1, DEFA1B, MAP3K9, CXCL8, CCDC39, COL15A1, CPE, RNF103-CHMP3, HSPA12B, CYP46A1, LMAN1L, EFCAB6, CXXC4, NPIPA9, DLL3, CLIC6, HFE, SEMA5A, TUSC3, ADGRV1, NLRP4, PNMA6A, MYBPH, SETD1A, MUC5B, RBPMS, TMEM98, MAL2, ERFL, NPIPA5, NCKAP5, AZIN2, RNF112, THEM5, ASGR2, NFIB, SLC38A11, DDIT4, CHRM3, PNMT, TMTC1, LZTS1, FRMPD2, GPR162, PDE6G, BEND6, HLA-A, PACSIN1, RHPN2, PI16, VASH1, TRPM2, CCIN, TRPV4, A2M, F8A3, METTL16, TUBB3, TKTL2, AREG, CNKSR1, EEF1A2, VHLL, MSL2, RGPD1, CCN2, ZNF705A, L3MBTL4, B4GALT6, KLF4, SDC2, POLR2M, NPAS2, CDC42EP1, RNASE4, ATAD3C, DNAH12, PRSS57, PLXNB2, NEUROD4, CLEC14A, AHRR, CC2D2A, FRAS1, TSHR, CLEC12B, IL9R, TPPP3, DHH, ZFR2, TMC4, SLC10A4, WSCD1, RAPGEF3, MB21D2, RPL3L, NFXL1, CPT1B, SOHLH2, VASN, PRR33, NTRK3, HBZ, ITGA3, ADIRF, CRYZL2P-SEC16B, GPER1, CAPN11, METTL27, ERVW-1, DOK6, ANKRD45, EPB41L2, MPV17L, PLA2G4C, IL12RB2, TERT, ZNF471, SYT2, RAB6B, ME3, ERAP2, RXFP1, SCGB2B2, IL2RA, BTBD3, NPIPB13, KLRC2, UNC5B, ZSCAN23, SLC25A1, SLC2A5, NRXN2, CCDC80, FLNC, SPARCL1, ARK2C, CPSF1, TNFRSF4, SLX1A, RASAL2, INSYN2A, ITGA7, PRRG1, ZFP57, DDTL, OCA2, SHROOM1, ITPR3, HIC1, PAM, ANKS1B, FAM153A, SMTN, NIPAL1, VSTM4, ACACB, NEFL, TBC1D26, HRK, MYZAP, PLA2G7, ARHGEF10, PHGDH, CLCN5, SPATA6L, LEFTY2, SERF1A, SAXO2, ANKK1, ANKRD18A, SLC6A20, MYO18B, EHHADH, FKBP10, TUBB2A, SPRED2, VSIG4, LIAT1, HTR2A, RYR2, OR2G6, GLIS3, ZNF595, DOCK7, SPDYE4, H3-5, KCNJ8, CIMIP5, UGT3A2, TLL2, CDO1, TRMT9B, NHSL1, GLYATL2, EGFL8, POU1F1, AHNAK2, MECOM, TEK, PYGO1, COL26A1, PFAS, NUTM2B, TP73, CIB2, RGS5, COL22A1, OR5B21, CLVS1, RASD1, SCHIP1, DPYSL4, ADGRL1, COL4A5, CAMSAP2, DOK7, AMACR, LRP1B, ZDHHC14, MUC20, EMCN, NEB, LYPD1, COL4A1, FCRL3, PAX8, PAK4, SLC1A2, HPN, KLHL26, DPYS, TMOD4, ASAP3, SPRED3, H2BC14, LDHA, ZHX3, ARHGAP23, FAM156B, TMEM176B, CTSG, ZNF257, C1QC, FAM222A, GDF7, RARRES1, TNNT3, EFNA5, TMT1B, GPR61, MTCL1, GALNT6, SEC16B, KCTD15, MYO7A, IL21, ZNF208, PF4V1, FAM53A, SETD9, QRFP, LDLR, TP63, PLGLB2, TTC28, CHURC1-FNTB, CHSY3, PIGP, CLEC12A, ZNF474, SLC2A14, CFAP251, TRIM15, SPRN, THAP10, SORBS2, STRC, HLA-DQB1, ZFP41, FCGR3A, KIR2DL3, LIPC, ZNF587B, CHAF1B, BMP4, TMEM176A, PDE1A, TMPRSS9, FAM114A1, NXF3, TBC1D16, ESR1, SLX1B, NPAP1, BHLHE40, HBEGF, ZNF385D, GPR88, PLXNB1, ZNF80, UBE2L5, RBMS2, EFCC1, GPNMB, PGA4, NCAM2, ATP1A4, LGR6, ZP3, PER1, PACRG, DCSTAMP, RBM44, NES, POU6F1, KCNMA1, RET, PTGIS, ATP13A1, PPFIA4, PKP2, JAM2, SEPTIN14, LYPD2, FPGT-TNNI3K, BACC1, SLC1A1, GSTM5, HPD, SIGLEC11, SPEG, CARMIL1, LCN12, TMPRSS11E, LMCD1, C7orf57, CTSV, IGFALS, WASF1, VWA3A, ZNF100, FERMT1, DDR1, CYGB, TVP23C-CDRT4, ORAI1, XRRA1, DCN, ACE, SACK1A, PDP2, ZBED3, ALOX15B, TBC1D8, KDM8, DRC3, CADM1, FN1, NOXO1, MDC1, ANK2, MYOM2, GPM6A, ISY1-RAB43, RASGRF1, ARPIN, C4BPA, MATN2, PTPRS, TPTEP2-CSNK1E, ADAMTS5, POLR2J3, CD3E, TKFC, TYRO3, GALR1, DNAJC18, EMP1, CHST6, COL8A1, TENM4, EXPH5, BTNL3, RAP1GAP, HTRA3, WASHC1, FASN, ZNF391, BMPR1B, NEGR1, HLA-DRB5, ZNF215, GPR21, IL33, TNFRSF11A, IL18BP, BANF1, RAB40B, TVP23A, KNDC1, CLCN1, ARMH4, GRB14, EXOC3L4, MAP1B, SYTL5, DEFA4, GOLM1, SLCO4A1, MMP15, SRR, TLE1, BCL6B, PTPN13, KDR, PLXDC1, VWA7, MOCS1, NRP2, CCDC122, H2AC18, PLXNA1, RPS26, MSTN, LGALS3BP, HPGD, FILIP1, CAV2, FAM184B, COL3A1, CSNK1A1L, PRKG2, FSTL3, LNX1, CCDC187, CACNA2D1, FXN, NEO1, POFUT3, TMPRSS6, C19orf47, MYRF, PGM3, ME1, E2F8, FOXD4, MYO1A
Column: Table2.XLSX-grey-SYMBOL
Caption: Click here for additional data file

Paper: PMC8554330 (part 1 of 3)
